Gene lists read by software from the paper's tables and supplementary files (Rummagene). Names were converted to human gene symbols, whatever the organism studied; row order is not kept.

Genes (10): CCND1, DUSP4, DUSP6, EPHA2, EPHA4, ETV4, ETV5, PHLDA1, SPRY2, SPRY4
Column: 41392_2025_2279_MOESM3_ESM.xlsx-Signatures_OIS_SASP_MPAS_RNAseq-MPAS

Genes (326): ABTB3, ACP3, ADAM19, AHI1, AKAP12, AKR1B1, ANGPTL4, ANK3, ANPEP, ANTXR2, APOD, ARHGAP22, ASPHD1, B3GNT5, BCL2A1, BEX1, BHLHE40, BMP2, BPGM, BTN2A2, C3, CADPS, CARD6, CCL20, CCNA1, CD55, CD58, CD82, CD9, CDCP1, CDK5RAP2, CDKN2B, CEMIP2, CHIC2, CHMP7, CHST11, CHST2, CMTM3, CNIH3, COL10A1, COQ10B, CORO2B, CSF2, CSF3, CSRNP1, CSRNP2, CST1, CST4, CTSS, CXADR, CXCL2, CXCL3, CXCL5, CXCL6, CXCR4, CYP26B1, DCBLD1, DCBLD2, DCC, DGAT2, DHRS7, DHX32, DIRAS3, DNAJB5, DNAJB9, DNER, DUSP1, DUSP16, DUSP4, DUSP5, DUSP6, DYNLT3, E2F7, EDEM1, EGR1, EGR2, EGR3, EHF, ENC1, ENTPD7, ERCC1, EREG, ESM1, ETNK1, ETV4, EXOSC4, F2RL1, FBXO28, FGF2, FKBP1A, FLRT3, FLT1, FOS, FOSB, FOXQ1, FZD8, G0S2, GABRA2, GAL, GDF15, GEM, GFPT2, GJB2, GLA, GNG11, GPR68, GRB10, GSTO1, H2BC21, HECA, HEY1, HOMER1, HPCAL1, HPSE, HS2ST1, HS3ST3A1, HS3ST3B1, HSD11B1, HTR7, ICAM1, ID1, IDS, IER3, IL11, IL13RA2, IL1A, IL1B, IL1RAPL1, IL24, IL33, IL6, INHBA, INPP5F, IRAK2, ISG20, ITGA2, ITPKA, JUNB, KCNJ15, KCTD13, KYNU, LAMB3, LAPTM5, LGALS8, LIF, LIMK1, LPXN, LRFN5, LRRC8A, LUZP1, LYPLA1, MAFG, MAP4K4, MAPK13, MCL1, MCTP1, MKLN1, MLKL, MLLT11, MMP1, MMP10, MMP12, MMP14, MMP3, MMP7, MPHOSPH6, MREG, MRGPRX3, MRGPRX4, MRPL36, MSX1, MT1X, MT2A, MTHFD2L, MYO1D, NAA30, NAB1, NAMPT, NAV3, NDFIP2, NDP, NDRG1, NEFM, NETO1, NEU1, NFKBIA, NFKBIZ, NINJ1, NKX3-1, NPC1, NR4A2, NRCAM, NRG1, NRIP3, NT5E, NTSR1, ODC1, OLAH, OSGIN2, PAQR5, PCNX1, PDLIM4, PELI1, PFDN2, PHC2, PHLDA1, PHLDA2, PI3, PIM2, PITPNC1, PLAU, PLAUR, PLEK2, PLIN2, PMAIP1, PMEPA1, PNPLA8, POC1B, PODXL, POPDC3, PORCN, POU2F2, PPIF, PRDM1, PTGES, PTGS2, PTPN12, PTPRE, PTPRN, PTRH2, QPCT, RAB27B, RAB31, RAB36, RAC2, RAP1GAP2, RASD1, RGL1, RGS17, RHBDF1, RIPK2, RNF128, RNF149, ROPN1L, RPGR, RPS6KA3, SAT1, SCG5, SEL1L3, SEMA3A, SEMA6D, SEMA7A, SERINC2, SERPINA1, SERPIND1, SERPINI1, SEZ6L2, SH2B3, SH3KBP1, SHC1, SLC14A1, SLC16A6, SLC20A1, SLC22A4, SLC25A37, SLC2A13, SLC5A3, SLC6A15, SLCO4A1, SMOX, SNED1, SOX17, SPP1, SPRED2, SPRY2, SPRY4, SPSB1, SQOR, SQSTM1, SRD5A3, SRPX, STC1, STEAP1, STEAP3, STX3, SVIL, TAC1, TAGLN3, TANK, TBX3, TBXAS1, TFPI2, THBD, TIE1, TIMP1, TIPARP, TLR2, TMCC3, TMEM132A, TMEM154, TMEM156, TMEM158, TMEM38B, TMX4, TNFAIP6, TNFRSF10B, TNFRSF10D, TNFRSF1B, TNFSF15, TNIP3, TPBG, TREM1, TRIB1, TRIB3, TSC22D1, TSPAN13, TUSC2, TUT7, TXNDC17, USP12, USP53, VEGFA, VNN1, WIPI2, WLS, ZC3H12C
Column: 41392_2025_2279_MOESM3_ESM.xlsx-Signatures_OIS_SASP_MPAS_RNAseq-Buhl_OIS_UP

Genes (380): ABCB10, ABHD12, ACTA2, ACTG2, ADAMTS2, AHNAK, AK5, ALCAM, ALDH1L2, AMOTL2, ANGPT1, ANKRD13A, ANLN, APCDD1, APOBEC3B, ARHGAP11A, ARHGAP29, ARID5B, ASNS, ASPM, ATAD2, ATP8B1, AURKB, AXL, B3GALNT1, BAG2, BARD1, BCAT1, BDNF, BIRC5, BNC2, BRIP1, BST1, BUB1, BUB1B, CABLES1, CALD1, CAMK2D, CASP1, CAV1, CAV2, CAVIN1, CAVIN2, CCDC80, CCN1, CCN2, CCNA2, CCNB1, CCNB2, CCNE2, CD47, CDC20, CDC42EP3, CDCA2, CDCA3, CDCA7, CDCA7L, CDCA8, CDH11, CDK1, CDK15, CDK6, CDKN2C, CDKN3, CENPE, CENPF, CENPH, CENPM, CENPN, CEP55, CFH, CHRM2, CIP2A, CKAP2, CKS2, CLDN11, CLEC14A, CNN1, CNN2, CNN3, COL11A1, COL14A1, COL15A1, COL1A1, COL1A2, COL3A1, COL5A1, COL5A2, COPZ2, CORIN, CORO1C, CPA4, CPS1, CREB3L1, CRIM1, CRTAP, CSRP2, CTNNAL1, CTSC, CXCL12, CYB5A, CYBRD1, DAB2, DCN, DENND2A, DEPDC1, DEPDC1B, DERA, DIAPH3, DLC1, DLGAP5, DOK5, DRAM1, EFEMP1, EFEMP2, EHD2, ELOVL2, ENPP2, EPAS1, EPB41L2, EVL, F2RL2, FANCB, FANCD2, FANCI, FAT4, FBLN1, FBN1, FBN2, FBXO5, FGD4, FGF1, FGF5, FGL2, FHL2, FILIP1L, FMN2, FOXM1, FOXN3, FRMD6, FSTL1, FZD2, FZD7, GALNT5, GDF5, GFRA1, GGH, GINS2, GLT8D2, GMNN, GPC1, GPRC5B, GPSM2, GPX8, GSTM1, GTSE1, GYG2, HADH, HCFC2, HEG1, HELLS, HHIP, HMGB2, HMMR, HS6ST1, HSPA2, HTR2B, HYI, IL11RA, IRAG1, ITGA4, ITGB3BP, ITGBL1, JAZF1, JDP2, KCNJ8, KCNK2, KIF11, KIF15, KIF18A, KIF20A, KIF20B, KIF23, KIF2C, KIF4A, KIFC1, KLHL13, KNL1, LATS2, LAYN, LBH, LBR, LIG1, LIMA1, LMCD1, LMNB1, LMO7, LMOD1, LOX, LOXL1, LOXL2, LRIG3, LRRC2, LRRN4CL, LTBP4, LUM, MAD2L1, MARCKS, MATN2, MCM10, MCM2, MCM3, MCM5, MCM6, MCM7, MEIS1, MEIS2, MELK, MEST, MET, MITF, MKI67, MND1, MOXD1, MRGPRF, MSRB3, MXRA8, MYEF2, MYH10, MYL9, NCAPD2, NCAPG, NCAPG2, NCAPH, NDC80, NEDD4L, NEDD9, NEIL3, NEK2, NEXN, NF2, NNMT, NPR3, NTN4, NUDT1, NUF2, NUPR1, NUSAP1, OSBPL1A, OXTR, PALLD, PARP1, PARVA, PAWR, PBK, PCLAF, PDE5A, PDGFD, PDLIM1, PDLIM2, PEAR1, PER3, PGM5, PHGDH, PHKB, PHLDB2, PHTF2, PIGK, PIMREG, PKDCC, PLK4, PLXNC1, POGLUT3, POLA1, PPARG, PPP1R3C, PRICKLE1, PRIM1, PRKAG2, PRKCA, PRSS12, PSAT1, PSIP1, PTGER2, PTN, PYCR1, QKI, RACGAP1, RAD51AP1, RALGPS2, RARRES2, RBL1, RBMS3, RECK, RFC3, RFC4, RHOBTB3, RNASEH2A, RPS6KA2, RRAS2, RRM1, RRM2, RUNX1T1, SACK1D, SCARA3, SCD, SCN7A, SCN9A, SDC2, SERPINF1, SGCD, SGCE, SGO2, SH3D19, SHCBP1, SIX1, SKA3, SKP2, SLC1A4, SLC38A4, SLC39A10, SLC66A3, SMAD3, SORT1, SPAG5, SPARC, SPC25, STMN1, STOM, SULF1, SUSD5, SVEP1, SYTL2, TAGLN, TCF21, TCF7L1, TEK, TES, TGFB1I1, THBS1, THY1, TK1, TLR3, TMEM106C, TMEM109, TMEM47, TMEM65, TMEM97, TMT1A, TNFSF4, TNS1, TPM1, TPX2, TRAF5, TRAM2, TRIP13, TRMT5, TROAP, TTK, TYMS, UBE2C, UBE2T, UHRF1, USP1, USP44, UTRN, VCAM1, VCL, WDR76, WFDC1, WNT2, ZBED3, ZFHX4, ZFP36L2, ZFPM2, ZNF362, ZNF367, ZNF469, ZNF703, ZWINT
Column: 41392_2025_2279_MOESM3_ESM.xlsx-Signatures_OIS_SASP_MPAS_RNAseq-Buhl_OIS_DN

Genes (63): ANG, AREG, CCL1, CCL11, CCL13, CCL16, CCL20, CCL25, CCL26, CCL8, CSF2, CSF3, CXCL1, CXCL11, CXCL12, CXCL13, CXCL2, CXCL3, CXCL5, CXCL8, EGF, EGFR, EREG, FAS, FGF2, FGF7, HGF, ICAM1, ICAM3, IGFBP2, IGFBP3, IGFBP4, IGFBP6, IGFBP7, IL13, IL15, IL1A, IL1B, IL6, IL6ST, IL7, KITLG, MIF, MMP1, MMP10, MMP12, MMP13, MMP14, MMP3, NGF, PIGF, PLAT, PLAU, PLAUR, SERPINB2, SERPINE1, TIMP1, TIMP2, TNFRSF10C, TNFRSF11B, TNFRSF1A, TNFRSF1B, VEGFA
Column: 41392_2025_2279_MOESM3_ESM.xlsx-Signatures_OIS_SASP_MPAS_RNAseq-Buhl_SASP

Genes (19): CXCL1, CXCL8, GDF15, IGFBP2, IGFBP3, IGFBP4, IGFBP5, IGFBP6, IGFBP7, IL1A, IL1B, IL6, MMP1, MMP2, SERPINE1, STC1, THBS1, TIMP1, TIMP2
Column: 41392_2025_2279_MOESM3_ESM.xlsx-Signatures_OIS_SASP_MPAS_Prot-SASP_Proteomics_PMID32425074

Genes (263): AAMDC, ABI1, ADA, AEBP1, AGRN, AHDC1, ALCAM, ANK2, ANK3, APEX1, ARL3, ARL4C, ARPC2, ATF2, BACC1, BAD, BAG1, BANF1, BCAM, BCL7A, BDH2, BPHL, BST2, C1RL, CABP7, CAPG, CASP1, CASP7, CBR4, CD109, CD63, CD99, CDC42EP3, CDV3, CENPX, CEP68, CETN2, CFDP1, CIRBP, CMBL, CMC4, CNN2, CNPY3, COA6, COMT, COPZ2, COTL1, CPSF6, CREB1, CRIP1, CRIP2, CRIPT, CRTC3, CSPG4, CZIB, DCUN1D4, DEK, DLG1, DPF3, DPYD, EFHD2, EHD3, EIF1, EIF3D, EMD, ENSA, ERI1, FBXO4, FBXW8, FES, FHL3, FKBP3, FKBP5, FKBP9, FN1, FN3K, GAA, GALM, GBP1, GBP5, GPD1L, GRB2, GRHPR, GRP, GSDMD, GSTM2, GSTM4, GSTT1, GTF2I, H2AX, HEBP1, HLA-A, HLA-B, HLA-C, HLTF, HMGA1, HMGCL, HMGN1, HMGN2, HMGN3, HMGN5, HPF1, HTRA3, HUWE1, IDUA, IFIT1, IFIT2, IFIT3, IMPA2, INF2, IRF9, IRS1, ISG15, ISOC2, ISYNA1, KDM4C, KHK, KIF7, KRT8, LAMP2, LHPP, LIMA1, LIMS1, LMCD1, LMNA, LMNB1, LMNB2, LOXL2, LRP1, LTBP2, LTBP3, LTBP4, MAP4, MAVS, MBD3, MBP, MFF, MGMT, MGST3, MMP10, MMP8, MOB3A, MPI, MRC2, MRTFA, MSH2, MSH6, MTA1, MTA3, MTG2, MTHFS, MX1, MX2, NASP, NEFH, NEK4, NEK7, NENF, NHEJ1, NHSL2, NMRK1, NNMT, NOVA1, NQO2, NRBP2, NUMA1, OAS1, OAS3, OASL, OSCAR, P3H4, PAK2, PDCD4, PEF1, PEG10, PGAP1, PHF8, PHPT1, PIN4, PIR, PLD3, PLS1, PML, POLDIP3, PPIC, PSIP1, PSME1, PTGES, PTMA, PTMS, PTPA, PUF60, PYURF, RAI1, RBBP9, RBM27, REEP6, RFTN1, RGS10, RIDA, RIGI, RIN1, RNF31, RPP25, RRBP1, RTL8A, RTN1, SAMM50, SARM1, SCAF4, SCAF8, SCP2, SEC13, SERPINF1, SIAE, SIVA1, SMAP2, SMYD3, SNED1, SOS2, SOX2, SOX9, SP100, SP110, SPAG7, SRP14, SRR, SSBP4, SSRP1, SUN1, SV2A, SVIL, TAF15, TBX15, TEAD1, TENM4, TERF1, TFRC, TGFB3, TIPIN, TKFC, TMA7, TOM1, TOP1, TOX2, TPMT, TRIQK, UBA7, UBQLN2, UBR7, UHRF2, UIMC1, UNG, VAT1L, VCAN, VEZF1, VGLL4, VMP1, WWTR1, YAP1, ZFYVE19, ZIC1, ZMYM3
Column: 41392_2025_2279_MOESM3_ESM.xlsx-Signatures_OIS_SASP_MPAS_Prot-MAPK_DN_Proteomics_PMID-34298159

Genes (168): AAMDC, AARS2, ACACA, ACAP2, AHCYL1, AHCYL2, AKR1B10, AKR1B15, ANTXR1, ARK2N, ARL8B, ASPM, ATP5IF1, ATP6V1E1, ATP6V1G1, ATXN7L3B, BAX, BBS9, BRF2, CAND2, CCDC86, CCNA2, CCT6B, CHD6, CHD7, CHD8, CHD9, COA4, COX7A2L, CWC15, CWH43, CYB5R1, DDHD1, DDX19B, DEPDC1B, DHX9, DMD, DNM1L, DPP8, EEF1E1, EIF2B4, EMC2, ENO1, EREG, FBXO43, FIS1, FMO2, FUBP1, GALE, GALNT11, GAPDH, GARIN1B, GIT1, GIT2, GMIP, GNPDA1, GTF3C3, HAGH, HES1, HLA-F, HMGA2, HMGN3, HNRNPD, HNRNPU, HSPBP1, IDH3B, IDI1, IK, IL17RA, IRF2BP2, JAK1, KIF1C, LACTB2, LAGE3, LIMS3, LRCH4, LRRC17, LRRC8D, LRTM3, MAP4, MEMO1, MLYCD, MMP14, MRPS18B, MT1A, MT1G, MT1H, MT1X, MT2A, NAA30, NDUFAF3, NDUFAF7, NDUFB9, NIPSNAP2, NISCH, NKTR, NPTN, NRROS, NUFIP2, OGFR, OTC, P3H4, PACSIN1, PALM2AKAP2, PAN3, PANK4, PCID2, PCYOX1, PDGFRB, PFDN4, PLEKHA4, PMM1, PODXL, POGK, POLR2L, PPP1R11, PRIM2, PRSS23, PTDSS1, PYCR2, RAB5A, RABEP1, RABIF, RABL6, RAMAC, RAP1GAP2, RAPGEF4, RBM10, RBM26, RDH11, RIOX2, RNMT, RRN3, SART3, SCG5, SERPINB2, SETDB1, SETX, SLC12A2, SLC28A2, SLC2A14, SLC2A3, SMAP1, SMARCA1, SMARCA5, SNRNP27, SNRPC, SNX6, SORBS1, SPG21, SPR, SRXN1, SYNM, TAMALIN, TBC1D15, TBC1D2, TELO2, TGFBI, TMPRSS13, TNC, TRABD, TTC5, U2SURP, UNC13A, YJU2B, ZNF431, ZNF622, ZNF714
Column: 41392_2025_2279_MOESM3_ESM.xlsx-Signatures_OIS_SASP_MPAS_Prot-OIS_UP_Proteomics_PMID-_31940439

Genes (52): AKR1C2, B3GLCT, CARD16, CD274, CDC42EP3, CDH4, CKS1B, CLGN, COMMD1, COX10, CRYZL1, CYC1, DERL2, EPS8, ERCC1, FYCO1, GAR1, H2BC26, HACL2, HSD17B2, IDH3G, IL6ST, ISOC2, KIF22, KIFC1, LAMTOR3, MGST3, MRPL10, NAA35, NAA38, NAB2, OSTF1, PCM1, POLR2J, POLR2J2, POLR2J3, PPIL3, PPP1R9B, PTCD3, RBM27, RCL1, RFC3, RIOK2, SCAF11, SDF2L1, SLC38A2, SPAG7, TBC1D23, TMEM158, U2AF2, UQCC2, USP8
Column: 41392_2025_2279_MOESM3_ESM.xlsx-Signatures_OIS_SASP_MPAS_Prot-OIS_DN_Proteomics_PMID-_31940439

Genes (187): ACTA2, ACTB, ACTG1, ADM, AJUBA, ALDH3B1, AMOTL2, ANKRD13A, APOL1, APOL6, ARL4D, ARSA, BCL2A1, C1QTNF5, C1R, CAVIN1, CCDC80, CCIN, CCL20, CCN1, CCND1, CD24, CD248, CDCP1, CEND1, CERCAM, CHPF, CIMAP1B, CKB, CNN1, CNN2, COL1A1, COL1A2, COL3A1, COL5A2, CPA4, CREB3L1, CRIP2, CSF3, CXCL8, DDAH2, DEPP1, DNAJB2, DTX3L, DUSP5, DUSP6, DYNLL2, EGR1, EGR3, EHD2, ELOVL3, EMP1, ETV1, ETV5, EVI2B, FBN1, FLNA, FOS, FOSL1, FSTL1, FSTL3, FTL, FZD7, GADD45B, GASK1B, GBP1, GJB2, GLIPR2, GNG11, GPC1, GPR3, GPRC5A, GPRC5B, GPX4, GRN, H1-2, H2AC18, H2AC19, HBEGF, HCFC1R1, HES4, HLA-F, HMGA1, HMOX1, HSD3B7, HSPA1A, HSPA1B, HSPA2, HSPB1, HSPB3, HSPB7, HTR1D, ID2, IER3, IFI30, IFI35, IFI6, IFIT1, IFIT2, IFIT3, IL11, IL18BP, IL1B, IL32, KCTD11, KRT18, LAMB2, LAYN, LIF, LSS, MAFF, MCL1, METRNL, MSTN, MT1X, MTSS2, MUC1, MX1, MXRA8, MYH9, MYL9, NAMPT, NAPA, NNMT, NT5E, NUDT18, NUPR1, OASL, OPTN, OXTR, PEG10, PHLDA1, PHLDA3, PLAUR, PMP22, PNP, PSMB10, PSMB9, RAB32, RABAC1, RHOB, RRAD, RSAD2, RTL10, RTL8C, S100A10, SAMD9L, SEMA3B, SERPIND1, SH2B3, SHFL, SHISA4, SLC15A3, SLC20A1, SPARC, SPRED3, SPRY2, SPRY4, SRF, STAT1, STC1, STX1A, TAGLN, TCIM, TGFB1I1, THBD, THBS3, THY1, TLCD2, TMEM158, TNFAIP2, TPM1, TREX1, TRIB1, TRIB2, TUBB2A, TUBB2B, TUFT1, TYMP, UAP1L1, UBA7, UBALD2, UBE2L6, VEGFA, VSIR, WNT5A, YES1
Column: 41392_2025_2279_MOESM6_ESM.xlsx-RNAseq-RNAseq_norm_reads

Genes (186): ACTA2, ACTB, ACTG1, ADM, AJUBA, ALDH3B1, AMOTL2, ANKRD13A, APOL1, APOL6, ARL4D, ARSA, BCL2A1, C1QTNF5, C1R, CAVIN1, CCDC80, CCIN, CCL20, CCN1, CCND1, CD24, CD248, CDCP1, CEND1, CERCAM, CHPF, CIMAP1B, CKB, CNN1, CNN2, COL1A1, COL1A2, COL3A1, COL5A2, CPA4, CREB3L1, CRIP2, CSF3, CXCL8, DDAH2, DEPP1, DNAJB2, DTX3L, DUSP5, DUSP6, DYNLL2, EGR1, EGR3, EHD2, ELOVL3, EMP1, ETV1, ETV5, EVI2B, FBN1, FLNA, FOS, FOSL1, FSTL1, FSTL3, FTL, FZD7, GADD45B, GASK1B, GBP1, GJB2, GLIPR2, GNG11, GPC1, GPR3, GPRC5A, GPRC5B, GPX4, GRN, H1-2, HBEGF, HCFC1R1, HES4, HLA-F, HMGA1, HMOX1, HSD3B7, HSPA1A, HSPA1B, HSPA2, HSPB1, HSPB3, HSPB7, HTR1D, ID2, IER3, IFI30, IFI35, IFI6, IFIT1, IFIT2, IFIT3, IL11, IL18BP, IL1B, IL32, KCTD11, KRT18, LAMB2, LAYN, LIF, LOC728392, LSS, MAFF, MCL1, METRNL, MSTN, MT1X, MTSS2, MUC1, MX1, MXRA8, MYH9, MYL9, NAMPT, NAPA, NNMT, NT5E, NUDT18, NUPR1, OASL, OPTN, OXTR, PEG10, PHLDA1, PHLDA3, PLAUR, PMP22, PNP, PSMB10, PSMB9, RAB32, RABAC1, RHOB, RRAD, RSAD2, RTL10, RTL8C, S100A10, SAMD9L, SEMA3B, SERPIND1, SH2B3, SHFL, SHISA4, SLC15A3, SLC20A1, SPARC, SPRED3, SPRY2, SPRY4, SRF, STAT1, STC1, STX1A, TAGLN, TCIM, TGFB1I1, THBD, THBS3, THY1, TLCD2, TMEM158, TNFAIP2, TPM1, TREX1, TRIB1, TRIB2, TUBB2A, TUBB2B, TUFT1, TYMP, UAP1L1, UBA7, UBALD2, UBE2L6, VEGFA, VSIR, WNT5A, YES1
Column: 41392_2025_2279_MOESM6_ESM.xlsx-RNAseq-Gene_ID

Genes (1331): AAGAB, AAMP, ABCA1, ABCB8, ABHD17C, ABI3, ABLIM1, ABRAXAS2, ABTB3, ACAD10, ACBD6, ACOX3, ACP6, ACSF3, ACTA1, ACTR5, ACVR1, ADA, ADAM15, ADAMTS4, ADAMTSL4, ADGRL4, AEBP1, AEBP2, AFAP1L1, AFAP1L2, AFF4, AFG2A, AGFG2, AGO1, AGO3, AGR2, AGTPBP1, AHCYL2, AHDC1, AHR, AHSA1, AK6, AKAP11, AKAP17A, AKR1B10, AKR1C2, AKR1C3, ALDH1A1, ALDH1A3, ALDH3A1, ALG1, ALKBH4, ALS2, AMFR, AMOTL1, ANAPC1, ANAPC2, ANAPC5, ANAPC7, ANGPTL4, ANK1, ANK2, ANKRD13A, ANKRD28, ANKRD52, ANKRD54, ANO1, AOX1, AP1S2, APBA2, APC, APCDD1, APOB, ARAF, ARHGAP31, ARHGAP32, ARHGAP35, ARHGEF11, ARHGEF12, ARHGEF4, ARID1B, ARID4A, ARID4B, ARK2N, ARL15, ARMH3, ASF1B, ASL, ATE1, ATF1, ATG16L1, ATN1, ATOX1, ATP11B, ATP2A3, ATP5IF1, ATP6V1D, ATRN, AURKA, AURKB, AVL9, BAD, BAG1, BAG4, BAG5, BBC3, BBS1, BCL10, BCL7A, BCL7B, BCL7C, BCL9, BCR, BEND3, BICD2, BICRA, BIRC6, BLTP1, BLTP2, BLTP3B, BNIP2, BNIP3L, BOLA1, BORCS6, BPGM, BRAF, BRCC3, BRD2, BRD7, BRD8, BRD9, BRMS1L, BSDC1, BST2, BTBD1, C12orf57, C1GALT1C1, C1S, C1orf198, C2CD2L, C5orf22, C5orf24, C9orf40, CAB39, CABIN1, CACNB2, CALB2, CAND2, CAP2, CAPN5, CASKIN2, CASP6, CASP7, CASP8, CASP8AP2, CBARP, CBX6, CC2D1A, CCDC12, CCDC50, CCDC82, CCDC88A, CCDC9, CCDC9B, CCM2, CCNA2, CCNB1, CCND1, CCND2, CCNL2, CCNT1, CCPG1, CCZ1B, CD2BP2, CD320, CD58, CD99L2, CDAN1, CDC123, CDC20, CDC27, CDC42EP1, CDC42EP2, CDC42EP4, CDC42SE2, CDCA8, CDK2AP1, CDK5RAP1, CDK6, CDKAL1, CDYL, CELSR2, CEND1, CENPA, CENPC, CEP250, CEP43, CEP44, CEP97, CERT1, CFAP298, CFH, CFI, CGAS, CHAF1A, CHAF1B, CHD2, CHD7, CHKB, CHMP2A, CHMP3, CHRAC1, CHST12, CHTF18, CHUK, CHURC1-FNTB, CIP2A, CIRSR, CKAP2, CLASP2, CLASRP, CLIC6, CLIP2, CLNS1A, CMTM6, CNIH3, CNN1, CNNM4, CNOT11, CNOT4, CNOT7, COBLL1, COG4, COG8, COIL, COL15A1, COL22A1, COL5A1, COMMD1, COMMD10, COQ10B, COQ3, COQ8B, CORO1A, COX15, CPE, CPNE8, CPS1, CPT1C, CPVL, CRACD, CRADD, CRIM1, CRIPT, CRNKL1, CROT, CRYAB, CRYBG1, CRYBG3, CRYL1, CSNK1G3, CTCF, CTDP1, CTDSPL2, CTNNA2, CTTNBP2NL, CTU2, CUX1, CWC27, CXCL1, CXCL5, CXCL8, CYP1B1, CYP27A1, CYP2U1, CYP51A1, DAGLB, DAPK3, DCAF6, DCAF8, DCBLD1, DCTD, DCTN6, DCTPP1, DCUN1D1, DCUN1D3, DDR1, DDR2, DDX49, DDX55, DDX60, DENND10, DENND2A, DENND4A, DENND5A, DENND5B, DESI2, DGAT1, DGUOK, DHRS1, DHX37, DHX57, DIAPH2, DIP2C, DIS3L2, DMAP1, DMXL1, DMXL2, DNAAF10, DNAAF5, DNAJC17, DNAJC2, DNMT3A, DNTTIP1, DOCK5, DOK1, DOP1B, DOT1L, DPP9, DPY19L1, DPY30, DSG2, DTD1, DTWD1, DUS3L, DVL2, DYNC2I2, DYNLL2, ECD, ECSCR, ECT2, EEF1A2, EGFR, EGLN1, EHBP1, EHD3, EHHADH, EIF1AD, EIF4E2, EIF4EBP1, EIF4ENIF1, EIF4G1, EIPR1, ELP3, ELP5, EML2, ENDOG, ENGASE, ENO3, ENSA, ENTPD4, ENTPD6, EPB41L1, EPG5, EPHA4, ERAL1, ERBB2, ERF, ERI1, ERICH1, ERO1B, ERRFI1, ESCO2, ESM1, ESS2, ETS1, EVI2B, EXOC4, EXOC6, EXOSC1, EXTL3, EYA3, EZH2, F3, FADD, FAHD2B, FAM114A2, FAM167A, FAM168A, FAM169A, FAM171A2, FAM20A, FAM20C, FAM234A, FAM76B, FAR1, FARP2, FASTKD1, FBLN1, FBXO21, FBXO38, FBXO44, FCGBP, FCHO2, FGD1, FGD6, FGF1, FGG, FHIP2B, FIGNL1, FILIP1L, FMC1, FMN2, FNBP1, FNBP4, FRMD6, FSD1, FSIP2, FST, FTSJ1, FUNDC1, FYN, FYTTD1, FZD6, GAB1, GALK2, GALNT1, GALNT5, GAMT, GAP43, GATC, GCAT, GCFC2, GCLC, GDF15, GEMIN2, GEMIN6, GFM2, GFPT2, GFRA1, GGA3, GJA1, GLCE, GLRX, GLT8D2, GMEB2, GNG11, GNPAT, GNPDA2, GOLGA7, GPAT4, GPC1, GPD1L, GPHN, GPN1, GPNMB, GPR108, GPR161, GPRC5A, GPRIN1, GPT2, GRB10, GRK5, GSPT2, GSTM4, GSTT1, GTF2B, GTF2H1, GTF2H4, GTF3C1, GTF3C3, GTPBP10, GTPBP8, GXYLT1, H1-0, H1-4, H1-5, H2AC20, H2BC1, H3-3A, H3C15, HARS2, HAX1, HCLS1, HDAC8, HEATR5A, HEATR5B, HEATR6, HECW1, HERC2, HERC5, HEXIM1, HIRIP3, HIVEP3, HJURP, HMGA2, HMGN2, HMGN3, HMGN4, HMGN5, HMX3, HRH1, HRNR, HSD11B1, HSPA12A, HSPA1L, HSPB6, HTRA3, HYI, ICE1, IDI1, IDUA, IFFO2, IFI30, IFI44, IFIT2, IFNGR1, IFT25, IFT46, IGFBP4, IGFBP6, IGSF8, IL11, IL13RA2, IL1B, IL24, IL6, INCENP, ING5, INTS10, INTS12, INTS13, INTS14, INTS15, INTS4, INTS8, INTS9, IQGAP3, IQSEC2, IRAK1, IRF3, IRF9, IRS1, IRS2, IST1, ISY1-RAB43, ITFG1, ITGA4, ITM2B, ITPRIP, ITSN1, ITSN2, JADE2, JADE3, JAK1, JAM3, JMJD1C, JUP, KANK1, KATNA1, KATNB1, KCMF1, KCNMA1, KCTD10, KCTD5, KDM2B, KDM4A, KDM4B, KDR, KIAA0319L, KIAA1217, KIAA1549L, KIF11, KIF14, KIF1B, KIF22, KIF23, KIF2A, KIF2C, KIF4A, KIF7, KLC2, KLC4, KLHDC4, KLHL42, KMT2A, KMT2B, KMT2D, KNTC1, KRT1, KRT18, KRT19, KRT7, KRT84, KYAT1, LAMA2, LAMTOR4, LARP6, LCP1, LDLRAP1, LEO1, LGALS9C, LGR4, LIMCH1, LIX1L, LONP2, LOXL1, LOXL3, LPCAT3, LPCAT4, LPIN1, LRCH1, LRCH4, LRRC15, LRRC8D, LRRN4CL, LRSAM1, LSG1, LSM14B, LTBP3, LTBP4, LTN1, LTV1, LYRM7, LZIC, LZTS2, MAD2L1BP, MADD, MAF1, MAGED1, MALSU1, MAN2A2, MAN2C1, MANBA, MAOB, MAP3K1, MAP3K6, MAP4K3, MAP4K5, MAPK12, MAPKAPK2, MAPT, MAST3, MAST4, MATN2, MAU2, MAX, MB21D2, MBD1, MBLAC2, MBP, MCAT, MCL1, MCRIP2, MDK, MDN1, ME1, ME3, MED12, MED13L, MED16, MED21, MED26, MED27, MED6, MEF2D, MEST, METTL15, MFSD6, MGME1, MGMT, MGRN1, MIA2, MIER1, MIMS2, MINK1, MIOS, MIS12, MKLN1, MKRN2, MLH1, MLKL, MLLT1, MLPH, MME, MMP1, MMP3, MNAT1, MORC2, MORF4L1, MPC2, MPDZ, MPG, MPP1, MPV17L2, MRPL30, MRPL32, MRPL55, MRPS2, MRPS24, MRPS33, MRPS6, MRTFA, MT-ND4, MT1E, MT1X, MT2A, MTA1, MTCL1, MTHFS, MTMR1, MTMR6, MTPAP, MTR, MTSS2, MUC5AC, MVK, MX2, MXRA7, MYD88, MYL9, MYO19, N4BP2, NAA25, NAB2, NACC2, NADK, NAV3, NCAPD3, NCAPH2, NCKIPSD, NCOA7, NCOR2, NCS1, NDE1, NDEL1, NDUFA7, NDUFAF5, NDUFB7, NEGR1, NEK1, NEK9, NEMF, NFATC4, NFIA, NFIX, NFRKB, NFX1, NGEF, NHEJ1, NHP2, NHS, NHSL1, NHSL2, NIN, NISCH, NME1, NMI, NOB1, NOL8, NOP14, NOP16, NOPCHAP1, NOTCH1, NR2C2, NRBP2, NRF1, NSD3, NSMCE3, NSMCE4A, NSRP1, NSUN5, NT5C, NTM, NUB1, NUDT16, NUDT3, NUDT4, NUF2, NUSAP1, NVL, OAS1, OCIAD1, OCLN, OCRL, OGFOD2, OLFML3, OPLAH, OSBP2, OSBPL3, OSBPL5, OTUD4, OTUD7B, OXR1, PAG1, PAIP2, PAK1IP1, PAK4, PALS2, PAPPA, PARP10, PARP12, PARP2, PARVB, PATL1, PAXBP1, PAXIP1, PBX1, PBX2, PCDHB2, PCDHGA9, PCDHGC3, PCF11, PCMTD1, PDCD10, PDCD11, PDCL3, PDE6D, PDGFC, PDGFRB, PDK3, PDLIM2, PDPK1, PDXP, PDZD11, PDZD8, PDZRN3, PEAK1, PEAR1, PEDS1-UBE2V1, PEG10, PEX19, PGAM4, PGAP1, PGPEP1, PHF10, PHF12, PHF23, PI4KB, PIH1D1, PIK3C2A, PIK3C3, PIK3R4, PIKFYVE, PIP4P1, PIR, PJA2, PKP4, PLAU, PLEKHA4, PLEKHF1, PLEKHF2, PLEKHO1, PLIN2, PLK1, PLS1, PLSCR1, PLXDC2, PLXNA3, PM20D2, PMF1, PNKD, PNO1, PNPLA2, PNPLA8, PNPO, POC5, PODXL, POLA2, POLD2, POLD3, POLE, POLG, POLR1F, POLR1G, POLR2G, POLR2M, POLR3A, POLR3E, POM121, POMP, POTEI, POU2F1, PPAN, PPAT, PPCS, PPFIA4, PPFIBP2, PPIE, PPIL1, PPIL2, PPIP5K2, PPP1R10, PPP1R11, PPP1R12C, PPP2CA, PPP2R5C, PPP3CB, PPP6R1, PRIM2, PRKACB, PRKAR1B, PRKD3, PRMT3, PROSER2, PRPH, PRPS1, PRRX2, PRUNE2, PSD3, PSEN1, PTAR1, PTEN, PTER, PTGR3, PTGS2, PTK7, PTPMT1, PTPN9, PTPRJ, PTRH1, PTRHD1, PTX3, PUDP, PYGM, PYURF, QKI, QPRT, QSER1, QTRT2, R3HDM2, RAB11A, RAB11FIP2, RAB33B, RAB3D, RAB4B, RABEPK, RABGGTB, RAD54L2, RAMAC, RANBP6, RAP2A, RAP2C, RASA2, RASA3, RASGRF2, RBBP6, RBBP9, RBL2, RBM23, RBM27, RBM34, RBM45, RBM4B, RBM5, RBM7, RBMS2, RBMX2, RBSN, RCCD1, RCSD1, RDH10, RDH13, REEP3, REEP4, RELCH, RELL1, RETREG3, RFLNB, RHOB, RICTOR, RILPL1, RIMOC1, RIOK2, RIOX2, RIPK2, RIPOR1, RMI1, RNASEH2B, RNASEH2C, RNF113A, RNF121, RNF169, RNF214, RNF220, RPF2, RPIA, RPL26L1, RPL31, RPL35, RPS4Y1, RPS6KA5, RRAD, RRP1, RRP1B, RRP8, RSPRY1, RTF2, RUNX2, RUSC2, RXRA, S100A6, S100A8, S1PR1, SAA1, SACS, SAMD1, SAMD9, SAMD9L, SAP18, SBNO1, SCARF2, SCD, SCLY, SCO2, SCRN2, SCUBE3, SDC3, SDE2, SDSL, SEC11C, SELENOO, SEMA7A, SENP1, SEPTIN5, SERPINB2, SERPINB9, SERPINC1, SESN2, SETD1A, SETD1B, SETD5, SEZ6L2, SFRP1, SFSWAP, SH2D4A, SH3BP4, SHCBP1, SHFL, SHROOM1, SHROOM2, SHROOM3, SHTN1, SIPA1L1, SIRAL1, SIRPA, SIRT2, SIRT3, SIRT6, SLC12A6, SLC1A4, SLC20A1, SLC20A2, SLC25A17, SLC25A29, SLC25A32, SLC25A40, SLC25A46, SLC26A6, SLC30A5, SLC35E1, SLC37A4, SLC38A5, SLC39A11, SLC41A1, SLC44A2, SLC4A2, SLC7A5, SLC7A6, SLC7A6OS, SLC9A7, SLFN11, SLMAP, SLX9, SMAD2, SMAD4, SMARCA1, SMARCD2, SMC6, SMG1, SMG5, SMG6, SMNDC1, SMTN, SNX17, SNX19, SNX24, SNX29, SNX8, SOD1, SOD2, SP140L, SP3, SPATS2, SPC24, SPEG, SPG11, SPG21, SPOUT1, SPRED1, SPRED2, SPRY4, SQLE, SRGAP1, SRSF12, SSH1, SSX2IP, STBD1, STIM2, STING1, STRBP, STRIP2, STX2, STX3, STXBP5, SUPT7L, SURF1, SUSD5, SUZ12, SVEP1, SYAP1, SYDE1, SYNC, SYNE1, SYNGR2, SYTL2, SYTL4, TACC2, TACC3, TAF10, TAF15, TAF5, TAF7, TAF9B, TANC1, TANC2, TANK, TAPT1, TARBP2, TASOR, TASOR2, TBC1D13, TBC1D2, TBC1D4, TBX3, TCAF1, TCEAL5, TCF12, TCP11L1, TDP1, TDRKH, TEAD3, TELO2, TENM3, TEX2, TEX264, TGFBR1, THADA, THAP12, THBD, THOC7, THTPA, TICRR, TIMELESS, TIMM17A, TIMM17B, TIMM21, TIMP2, TIMP3, TJAP1, TLE1, TLE5, TLK1, TLL1, TMCC3, TMEM161A, TMEM192, TMEM51, TMPPE, TMT1A, TNFAIP1, TNFAIP6, TNFRSF10C, TNFRSF10D, TNIK, TNS1, TNS2, TOE1, TONSL, TOR2A, TOX2, TOX4, TPM1, TPTEP2-CSNK1E, TRABD, TRAF1, TRAPPC11, TRAPPC12, TRAPPC13, TRAPPC4, TRIM21, TRIM26, TRIM3, TRIM33, TRIM38, TRIM65, TRIO, TRIP4, TRMT61B, TRPM7, TRPS1, TSC2, TSC22D1, TSC22D2, TSEN34, TSHZ3, TSPAN9, TTC13, TTC27, TTC4, TTI1, TTI2, TTN, TTPAL, TUBAL3, TUBGCP5, TWIST1, TXNDC15, TXNDC9, TXNL4A, UBE2E1, UBE2G1, UBE2H, UBE2J1, UBE2Z, UBE4B, UBFD1, UBL7, UBQLN4, UBR2, UBTD1, UCHL3, UHRF2, UNG, UPP1, URB2, URI1, USE1, USP28, USP42, USP47, USP48, USP8, UTP14A, UTP25, UTP6, VAMP5, VARS2, VASN, VCAN, VEPH1, VIPAS39, VLDLR, VMA22, VMP1, VNN1, VPS11, VPS13A, VPS13C, VPS25, VPS26B, VPS36, VPS37B, VPS37C, VPS39, VPS52, VPS72, VPS8, VWA1, VWA5A, WAC, WASF2, WASL, WBP2, WDFY3, WDR13, WDR3, WDR44, WDR46, WDR48, WDR54, WDR55, WDR59, WDR7, WDR70, WDR81, WIPI2, WIZ, WLS, WNT5A, XIAP, XPO4, XPO6, XTBD1, YBEY, YJU2, YPEL5, YTHDC2, YTHDF1, YTHDF2, YY1, ZBTB10, ZBTB20, ZBTB40, ZC3H11A, ZDHHC13, ZEB1, ZFAND6, ZFC3H1, ZFP91, ZFPM1, ZFYVE1, ZHX1, ZHX3, ZKSCAN1, ZMIZ1, ZMYM3, ZMYM4, ZNF106, ZNF121, ZNF148, ZNF219, ZNF280C, ZNF281, ZNF367, ZNF579, ZNF592, ZNF598, ZNF618, ZNF740, ZNHIT6, ZSCAN18, ZWILCH, ZZEF1, ZZZ3
Column: 41392_2025_2279_MOESM6_ESM.xlsx-Proteomics-Proteomics_norm_Log2_abundance

Genes (483): AAGAB, ABCB8, ACP6, ACSF3, AGO1, AGTPBP1, AHSA1, AKR1C3, ALDH1A3, ALG1, ANAPC1, ANAPC7, ANGPTL4, ANK1, ANKRD54, AP1S2, APC, APCDD1, ARAF, ARHGAP32, ARID4B, ARMH3, ASF1B, ASL, ATF1, ATG16L1, ATOX1, ATP5IF1, AURKA, BAD, BAG1, BBS1, BCL7C, BCR, BEND3, BICRA, BNIP2, BORCS6, BRD8, BSDC1, BST2, C5orf22, C9orf40, CACNB2, CAND2, CASKIN2, CASP8, CCDC82, CCDC88A, CCDC9B, CCND1, CCNL2, CCZ1B, CDC42EP2, CDK5RAP1, CDYL, CERT1, CFH, CHAF1A, CHD7, CHKB, CHMP2A, CHMP3, CHRAC1, CHTF18, CHUK, CHURC1-FNTB, CLASP2, CLASRP, CNOT7, COBLL1, COG8, COIL, COL15A1, COMMD1, COQ10B, CPE, CPNE8, CPS1, CRIPT, CRNKL1, CROT, CRYL1, CTNNA2, CTTNBP2NL, CXCL1, CXCL5, CXCL8, CYP27A1, CYP2U1, CYP51A1, DAPK3, DCAF6, DCAF8, DCTN6, DCTPP1, DCUN1D3, DDR1, DDR2, DENND10, DENND5A, DGAT1, DHX57, DIS3L2, DMXL1, DMXL2, DNAAF10, DNAJC2, DNTTIP1, DOCK5, DPY19L1, DPY30, DSG2, DTWD1, DUS3L, DYNLL2, ECD, ECSCR, EGLN1, EIF4EBP1, EIF4G1, ELP3, EML2, ENSA, EPB41L1, EPHA4, ERF, ESS2, EXOC6, EXTL3, EZH2, FADD, FAHD2B, FAM114A2, FAM167A, FAM169A, FAM171A2, FASTKD1, FBXO38, FCGBP, FGG, FHIP2B, FIGNL1, FMC1, FNBP4, FRMD6, FST, FUNDC1, FYN, GALNT1, GCLC, GFM2, GFPT2, GFRA1, GNPAT, GNPDA2, GPNMB, GPR108, GPR161, GSPT2, GTF2H4, GTF3C1, H2BC1, H3-3A, H3C15, HARS2, HCLS1, HEATR6, HERC5, HIVEP3, HJURP, HMGA2, HMGN2, HMGN3, HMGN5, HRH1, HSPA1L, HSPB6, IDI1, IDUA, IFI30, IFNGR1, IFT46, IL1B, INTS12, INTS13, INTS14, INTS8, INTS9, IRAK1, IRF3, IRS1, IRS2, IST1, ITGA4, ITPRIP, ITSN2, JAK1, KANK1, KATNB1, KCMF1, KCNMA1, KDM4A, KDR, KIAA1549L, KIF23, KIF2A, KIF4A, KIF7, KLC2, KLHDC4, KRT7, LGALS9C, LIMCH1, LOXL1, LRCH4, LRRC8D, LRRN4CL, LRSAM1, LSG1, MAOB, MAPK12, MAPKAPK2, MAST3, MATN2, MBD1, MBP, MCAT, ME3, MED12, MED13L, MED16, MED21, MED27, MEF2D, METTL15, MFSD6, MGME1, MGRN1, MIER1, MKRN2, MMP3, MNAT1, MPC2, MPP1, MPV17L2, MRPL55, MRPS33, MT-ND4, MT1E, MT1X, MT2A, MTMR6, MTR, MVK, N4BP2, NAA25, NCAPH2, NCKIPSD, NDE1, NDUFB7, NEMF, NFIA, NHEJ1, NHSL1, NISCH, NOB1, NOPCHAP1, NOTCH1, NRF1, NSMCE3, NSMCE4A, NT5C, NTM, NUDT16, NUDT4, NUSAP1, NVL, OPLAH, OTUD4, OTUD7B, PAK4, PALS2, PARP10, PAXBP1, PCF11, PDCD11, PDCL3, PDLIM2, PDPK1, PDZD11, PDZRN3, PEDS1-UBE2V1, PGPEP1, PHF10, PHF12, PHF23, PI4KB, PIK3R4, PIKFYVE, PJA2, PLEKHA4, PLEKHF1, PLEKHF2, PNPLA2, PNPLA8, PODXL, POLD2, POLG, POLR1F, POMP, PPP1R10, PPP1R12C, PPP2R5C, PPP3CB, PPP6R1, PRKD3, PROSER2, PRRX2, PTEN, PTER, PTGR3, PTK7, PTRH1, PTRHD1, PYGM, PYURF, RAB11A, RAB11FIP2, RABGGTB, RAD54L2, RANBP6, RAP2C, RASA3, RBBP6, RBM27, RDH13, RELCH, RELL1, RIOX2, RIPK2, RNF121, RNF169, RPF2, RPL31, RPL35, RRAD, RRP8, RUNX2, RUSC2, S100A6, S1PR1, SAA1, SAMD1, SAMD9, SAP18, SCARF2, SCLY, SCRN2, SDSL, SELENOO, SENP1, SERPINB2, SERPINB9, SESN2, SETD1A, SETD1B, SETD5, SHFL, SIRAL1, SIRT3, SLC1A4, SLC20A1, SLC20A2, SLC25A29, SLC25A32, SLC26A6, SLC35E1, SLC44A2, SLC9A7, SLMAP, SMAD2, SMAD4, SMARCD2, SMC6, SMG1, SMG5, SMNDC1, SNX19, SNX8, SOD2, SQLE, SSH1, SSX2IP, STBD1, STIM2, STRBP, STX2, SVEP1, SYNGR2, TAF15, TAF7, TAF9B, TANK, TBC1D4, TBX3, TCEAL5, TCF12, TCP11L1, TDP1, TEAD3, TENM3, TEX2, THAP12, THOC7, TIMELESS, TIMM17A, TIMP3, TLE1, TLL1, TMEM51, TONSL, TOR2A, TRAPPC11, TRAPPC13, TRAPPC4, TRIM26, TRIM3, TRIM38, TRMT61B, TRPM7, TSC2, TSEN34, TSPAN9, TTC13, TTC4, TTI1, TTI2, TTN, UBE2H, UBE4B, UBR2, URB2, USP42, USP48, UTP14A, UTP25, UTP6, VCAN, VLDLR, VMP1, VNN1, VPS13C, VPS37C, VWA1, WASF2, WDR13, WDR3, WDR55, WDR7, WDR70, WDR81, WNT5A, XPO4, XPO6, XTBD1, YJU2, YTHDC2, YTHDF2, ZBTB20, ZBTB40, ZC3H11A, ZDHHC13, ZEB1, ZHX1, ZKSCAN1, ZNF121, ZNF367, ZNF579, ZNF598, ZSCAN18, ZWILCH, ZZEF1
Column: 41392_2025_2279_MOESM7_ESM.xlsx-Suppl_Table_7-Wave_1

Genes (94): AKT1, AKT1S1, AKT2, ARAF, ATM, ATR, BRAF, CAMK2A, CAMK2B, CAMK2G, CCNB1, CDC7, CDK1, CDK12, CDK2, CDK5, CDK7, CDK9, CHEK1, CLK1, CLK2, CSNK1A1, CSNK2A1, CSNK2A2, DEPTOR, DUSP1, DUSP3, DUSP4, GRK2, GSK3B, GTF2F1, HIPK2, JAK2, LIMK1, LIMK2, MAP2K1, MAP2K2, MAP3K7, MAPK1, MAPK13, MAPK14, MAPK3, MAPKAPK2, MARK1, MLST8, MTOR, NME1, PAK1, PAK5, PIM1, PIM2, PIM3, PLK1, PPP2CA, PPP2CB, PPP3CA, PPP3CB, PPP3CC, PPP3R1, PRKAA1, PRKAA2, PRKAB1, PRKAB2, PRKACA, PRKACB, PRKACG, PRKAG1, PRKAG2, PRKAG3, PRKCA, PRKCE, PRKCI, PRKCQ, PRKCZ, PRKD1, PRKDC, PTPN7, PTPRE, PTPRJ, PTPRR, RAF1, RET, ROCK2, RPS6KA1, RPS6KA2, RPS6KA3, RPS6KB1, RPTOR, SGK1, SIK1, TBK1, TESK1, TTK, ULK3
Column: 41392_2025_2279_MOESM7_ESM.xlsx-Suppl_Table_7-Unnamed_4

Paper: PMC12185702 (part 1 of 8)
